Source: Rummagene, which extracts columns of genes from supplementary tables. Genes are given as human symbols even where the study used another organism, and not in the table's order.

Genes (1251): ABTB1, ABTB2, ABTB3, ACACA, ADGRA1, ADRM1, ADSS1, AGTR1, AIRE, AKT1, AKTIP, AMBRA1, AMFR, AMN1, ANAPC1, ANAPC10, ANAPC11, ANAPC13, ANAPC2, ANAPC4, ANAPC5, ANAPC7, ANKFY1, ANKIB1, ANKRD13A, ANKRD13B, ANKRD13D, ANKRD60, AREL1, ARIH1, ARIH2, ARK2C, ASB1, ASB10, ASB11, ASB13, ASB14, ASB15, ASB16, ASB17, ASB18, ASB2, ASB3, ASB4, ASB5, ASB6, ASB7, ASB8, ASB9, ASCC2, ASH1L, ASPSCR1, ASXL2, ATE1, ATG10, ATG12, ATG16L1, ATG3, ATG4A, ATG4C, ATG4D, ATG7, ATG9A, ATM, ATP5F1A, ATR, ATXN3, ATXN3L, ATXN7, ATXN7L1, ATXN7L2, AUP1, AURKA, BABAM2, BACH1, BACH2, BAG1, BAG2, BAP1, BARD1, BAZ1A, BAZ1B, BCL6, BCL6B, BFAR, BIRC2, BIRC3, BIRC6, BIRC7, BMI1, BMPR2, BPTF, BRAP, BRCA1, BRCC3, BRD1, BRPF1, BRSK1, BRSK2, BRWD1, BRWD3, BTBD1, BTBD16, BTBD17, BTBD2, BTBD3, BTBD6, BTBD7, BTBD8, BTBD9, BTRC, BUB1B, CACYBP, CALCOCO1, CALCOCO2, CAND1, CAND2, CAPN15, CBL, CBLB, CBLC, CBLL1, CBLL2, CCIN, CCNB1, CCNB1IP1, CCNF, CCNT2, CDC16, CDC20, CDC20B, CDC23, CDC25A, CDC26, CDC27, CDC34, CDCA3, CDH1, CDK1, CDKL5, CEP55, CGN, CGRRF1, CHD3, CHD5, CHFR, CIAO1, CIITA, CISH, CLMN, CNOT4, COBL, COP1, COPS2, COPS3, COPS4, COPS5, COPS6, COPS7A, COPS7B, COPS8, CPS1, CPSF1, CRBN, CSMD3, CSNK1A1L, CUEDC1, CUL1, CUL2, CUL3, CUL4A, CUL4B, CUL5, CUL7, CUL9, CXXC1, CYLD, DAAM2, DCAF1, DCAF10, DCAF11, DCAF12, DCAF12L1, DCAF12L2, DCAF13, DCAF15, DCAF16, DCAF17, DCAF4, DCAF4L1, DCAF4L2, DCAF5, DCAF6, DCAF7, DCAF8, DCAF8L1, DCST1, DCUN1D1, DCUN1D2, DCUN1D3, DCUN1D4, DCUN1D5, DDA1, DDB1, DDB2, DDI1, DDI2, DDX5, DERL1, DERL2, DERL3, DET1, DHX40, DHX57, DHX9, DIDO1, DIP2C, DMRT3, DMRTA1, DMRTA2, DNAH3, DNAJA1, DNAJA2, DNAJB2, DPF1, DPF2, DRC5, DSG1, DTL, DTX1, DTX2, DTX3, DTX3L, DTX4, DYNLT1, DZANK1, DZIP3, ECPAS, EDEM1, EEA1, EED, EFTUD2, EIF2AK4, EIF3F, EIF3H, ELOA, ELOA2, ELOB, ELOC, ENC1, EPN1, EPN2, EPN3, EPS15, EPS15L1, ERCC5, ERCC8, ERLIN1, ETV6, EWSR1, EXOSC9, FAAP20, FAF1, FAF2, FAM133B, FAN1, FANCL, FAU, FBH1, FBXL12, FBXL13, FBXL14, FBXL15, FBXL16, FBXL17, FBXL18, FBXL19, FBXL2, FBXL20, FBXL22, FBXL3, FBXL4, FBXL5, FBXL6, FBXL7, FBXL8, FBXO10, FBXO11, FBXO15, FBXO2, FBXO21, FBXO22, FBXO24, FBXO25, FBXO27, FBXO28, FBXO3, FBXO30, FBXO31, FBXO32, FBXO33, FBXO34, FBXO36, FBXO38, FBXO39, FBXO4, FBXO40, FBXO41, FBXO42, FBXO43, FBXO44, FBXO45, FBXO47, FBXO5, FBXO6, FBXO7, FBXO8, FBXO9, FBXW11, FBXW12, FBXW2, FBXW4, FBXW5, FBXW7, FBXW8, FBXW9, FEM1B, FGF11, FOLH1, FUS, FXR1, FZR1, G2E3, G3BP1, GABARAP, GABARAPL1, GABARAPL2, GABPA, GAN, GGA1, GGA2, GGA3, GMCL1, GNB2, GPS1, GRWD1, GSPT1, GZF1, H2AZ1, HACE1, HADHA, HADHB, HDAC6, HECTD1, HECTD2, HECTD3, HECW1, HECW2, HERC1, HERC2, HERC3, HERC4, HERC5, HERC6, HERPUD1, HERPUD2, HGS, HIC1, HIC2, HLTF, HMGXB4, HUWE1, IBTK, IFT80, IKBKB, IKBKE, IKBKG, IL4I1, IMPACT, ING1, ING2, ING3, ING4, INTS12, IQUB, IRF2BP1, IRF2BPL, ISG15, ITCH, IVNS1ABP, JADE1, JADE2, JADE3, JOSD1, JOSD2, KALRN, KATNB1, KBTBD11, KBTBD2, KBTBD3, KBTBD4, KBTBD6, KBTBD7, KBTBD8, KCTD10, KDM2A, KDM2B, KDM4C, KDM5A, KDM5B, KDM5C, KDM5D, KDM7A, KEAP1, KIDINS220, KIF14, KLHL1, KLHL10, KLHL11, KLHL12, KLHL13, KLHL14, KLHL15, KLHL17, KLHL18, KLHL2, KLHL20, KLHL21, KLHL22, KLHL24, KLHL25, KLHL26, KLHL27, KLHL28, KLHL29, KLHL3, KLHL30, KLHL31, KLHL32, KLHL34, KLHL36, KLHL4, KLHL40, KLHL41, KLHL42, KLHL5, KLHL6, KLHL7, KLHL8, KLHL9, KMT2E, KRT6B, KYAT3, LATS1, LATS2, LGALS3BP, LMO7, LNX1, LNX2, LONRF1, LONRF2, LONRF3, LRBA, LRPPRC, LRR1, LRRC41, LRSAM1, LTN1, LUC7L2, LZTR1, MAEA, MAN1B1, MAP1LC3A, MAP1LC3C, MAP2K5, MAP3K1, MAP3K2, MAP3K3, MAPK14, MARCHF1, MARCHF10, MARCHF2, MARCHF3, MARCHF4, MARCHF5, MARCHF6, MARCHF7, MARCHF8, MARCHF9, MARK1, MARK2, MARK3, MARK4, MDC1, MDM2, MDM4, MEX3A, MEX3B, MEX3C, MEX3D, MGRN1, MIB1, MIB2, MID1, MID2, MIDN, MIOS, MKRN1, MKRN2, MKRN3, MLLT10, MNAT1, MOCS2, MOCS3, MPND, MSL2, MTF2, MUL1, MYCBP2, MYH9, MYLIP, MYNN, MYO1E, MYSM1, N4BP2, NAA10, NACA, NACAD, NACC1, NACC2, NAE1, NBEA, NBR1, NCF4, NEDD4, NEDD4L, NEDD8, NEIL3, NEURL1, NEURL2, NFATC2IP, NFKBIA, NFX1, NFXL1, NHLRC1, NIPBL, NLE1, NOP56, NOSIP, NPLOC4, NSD1, NSD2, NSFL1C, NSMCE1, NSMCE2, NUB1, NUDT21, NUP153, NUP43, NXF1, OASL, OBI1, ODF2L, OPTN, OTUB1, OTUB2, OTUD1, OTUD4, OTUD5, OTUD6A, OTUD6B, OTUD7A, OTUD7B, OTULIN, PAAF1, PAFAH1B1, PAN2, PARD6A, PARD6B, PARD6G, PARP10, PARP11, PATZ1, PCF11, PCGF1, PCGF2, PCGF3, PCGF5, PCGF6, PCMTD2, PCNP, PDCD6, PDHA2, PDZRN3, PEX10, PEX12, PEX2, PHF1, PHF10, PHF11, PHF12, PHF13, PHF19, PHF2, PHF20, PHF21A, PHF21B, PHF23, PHF3, PHF6, PHF7, PHF8, PHIP, PHOSPHO2, PHRF1, PIAS1, PIAS2, PIAS3, PJA1, PJA2, PLBD2, PML, POC1B, POLH, POLI, POLK, POLR2E, POMP, PPIL2, PPP1R12A, PPP3CA, PRDX3, PRDX4, PRKCI, PRKCZ, PRKN, PRPF19, PRPF8, PSMA1, PSMA2, PSMA3, PSMA4, PSMA5, PSMA6, PSMA7, PSMA8, PSMB1, PSMB10, PSMB11, PSMB2, PSMB3, PSMB4, PSMB5, PSMB6, PSMB7, PSMC1, PSMC2, PSMC3, PSMC4, PSMC5, PSMC6, PSMD1, PSMD10, PSMD11, PSMD12, PSMD13, PSMD14, PSMD2, PSMD3, PSMD4, PSMD5, PSMD6, PSMD7, PSMD8, PSMD9, PSME1, PSME2, PSME3, PSME4, PSMF1, PSMG1, PSMG2, PWP1, PWP2, PYGO1, PYGO2, RAB40A, RAB40B, RAB40C, RAD18, RAD23A, RAD23B, RAG1, RAI1, RANBP2, RAPSN, RB1CC1, RBBP4, RBBP5, RBBP6, RBBP7, RBCK1, RBM10, RBM39, RBM5, RBM6, RBM8A, RBP2, RBSN, RBX1, RC3H1, RC3H2, RCBTB1, RCBTB2, RCHY1, RECQL, REV1, RFFL, RFPL1, RFPL2, RFPL4B, RFWD3, RHBDD3, RHOBTB1, RHOBTB2, RHOBTB3, RIMBP2, RLIM, RMND5A, RMND5B, RNF10, RNF103, RNF11, RNF111, RNF112, RNF113A, RNF113B, RNF114, RNF115, RNF121, RNF122, RNF123, RNF125, RNF126, RNF128, RNF13, RNF130, RNF133, RNF135, RNF138, RNF139, RNF14, RNF141, RNF144A, RNF144B, RNF145, RNF146, RNF149, RNF150, RNF151, RNF152, RNF157, RNF166, RNF167, RNF168, RNF169, RNF17, RNF170, RNF175, RNF180, RNF181, RNF182, RNF183, RNF185, RNF186, RNF187, RNF19A, RNF19B, RNF2, RNF20, RNF212, RNF213, RNF214, RNF215, RNF216, RNF217, RNF220, RNF24, RNF25, RNF26, RNF32, RNF34, RNF38, RNF4, RNF40, RNF41, RNF43, RNF44, RNF6, RNF7, RNF8, RNFT1, RPL10, RPL14, RPL19, RPL3, RPL5, RPL6, RPRD1B, RPS2, RPS27A, RSPRY1, RTF2, RWDD1, RWDD2A, RWDD2B, RWDD3, RWDD4, RYBP, S100A7, S100A8, S100A9, SACS, SAE1, SARS2, SAXO6, SENP1, SENP2, SENP3, SENP5, SENP6, SENP7, SENP8, SERF2, SERPINH1, SF3A1, SF3A3, SF3B3, SH3RF1, SH3RF2, SHARPIN, SHPRH, SIAH1, SIAH2, SIK1, SIK2, SIK3, SIRT2, SKIC8, SKP1, SKP2, SLX4, SMARCAD1, SMU1, SMURF1, SMURF2, SNRK, SNRNP25, SNRNP40, SOCS1, SOCS2, SOCS3, SOCS4, SOCS5, SOCS6, SOCS7, SP100, SP110, SP140, SPAG1, SPDYA, SPECC1, SPOP, SPOPL, SPSB1, SPSB2, SPSB3, SPSB4, SPTBN1, SQSTM1, SSBP1, STAM, STAM2, STAMBP, STAMBPL1, STUB1, SUB1, SUGT1, SUMF1, SUMO1, SUMO3, SUMO4, SYVN1, TAB2, TAB3, TAF15, TAF1D, TAF3, TANK, TAX1BP1, TBC1D8, TBCE, TBCEL, TBK1, TBKBP1, TBL1X, TBL1XR1, TBL1Y, TBL3, TCF12, TCF20, TDP2, TDRD3, TEX13A, TFG, TGS1, TLE1, TLE2, TLE3, TMEM183A, TMUB1, TMUB2, TNFAIP1, TNFAIP3, TNIP2, TNK2, TNRC6C, TOLLIP, TOM1, TOM1L1, TOM1L2, TOPBP1, TOPORS, TRAF2, TRAF3, TRAF4, TRAF5, TRAF6, TRAF7, TRAIP, TREX2, TRIM11, TRIM13, TRIM17, TRIM2, TRIM21, TRIM22, TRIM23, TRIM24, TRIM25, TRIM28, TRIM3, TRIM32, TRIM33, TRIM35, TRIM36, TRIM37, TRIM38, TRIM4, TRIM41, TRIM42, TRIM45, TRIM46, TRIM47, TRIM48, TRIM49, TRIM5, TRIM50, TRIM52, TRIM54, TRIM55, TRIM58, TRIM6, TRIM60, TRIM61, TRIM62, TRIM63, TRIM65, TRIM67, TRIM68, TRIM69, TRIM7, TRIM71, TRIM72, TRIM8, TRIM9, TRIML1, TRIP12, TRPC4AP, TSG101, TSPAN17, TTC12, TTC3, TTN, TUBA4A, TUBB4A, TUFM, TULP4, TUSC2, UBA1, UBA2, UBA3, UBA5, UBA52, UBA6, UBA7, UBAC1, UBAC2, UBALD1, UBALD2, UBAP1, UBAP2, UBAP2L, UBASH3A, UBASH3B, UBB, UBE2A, UBE2B, UBE2C, UBE2D1, UBE2D2, UBE2D3, UBE2D4, UBE2E1, UBE2E2, UBE2E3, UBE2F, UBE2G1, UBE2G2, UBE2H, UBE2I, UBE2J1, UBE2J2, UBE2K, UBE2L3, UBE2L6, UBE2M, UBE2N, UBE2NL, UBE2O, UBE2Q1, UBE2Q2, UBE2R2, UBE2S, UBE2T, UBE2U, UBE2V2, UBE2W, UBE2Z, UBE3A, UBE3B, UBE3C, UBE3D, UBE4A, UBE4B, UBFD1, UBL3, UBL4A, UBL4B, UBL5, UBL7, UBLCP1, UBOX5, UBQLN1, UBQLN2, UBQLN3, UBQLN4, UBQLNL, UBR1, UBR2, UBR3, UBR4, UBR5, UBR7, UBTD1, UBTD2, UBXN1, UBXN10, UBXN11, UBXN2A, UBXN4, UBXN6, UBXN7, UBXN8, UCHL1, UCHL3, UCHL5, UEVLD, UFC1, UFD1, UFM1, UHRF1, UHRF2, UIMC1, UNC45A, UNKL, URM1, USP1, USP10, USP11, USP12, USP13, USP14, USP15, USP16, USP17L2, USP17L3, USP18, USP19, USP2, USP20, USP21, USP22, USP24, USP25, USP26, USP28, USP29, USP3, USP30, USP31, USP32, USP33, USP34, USP35, USP36, USP37, USP38, USP39, USP4, USP40, USP42, USP43, USP44, USP45, USP46, USP47, USP48, USP49, USP5, USP50, USP51, USP53, USP54, USP6, USP7, USP8, USP9X, USP9Y, USPL1, UTP18, VCP, VCPIP1, VDAC2, VHL, VHLL, VPS13A, VPS13D, VPS18, VPS36, VPS37A, VPS41, VPS8, WDCP, WDR12, WDR24, WDR26, WDR3, WDR5, WDR53, WDR59, WDR5B, WDR76, WDSUB1, WDTC1, WRNIP1, WSB1, WSB2, WWP1, WWP2, XAF1, XIAP, XPA, XRCC1, XRCC4, YAF2, YOD1, YWHAE, ZBTB1, ZBTB10, ZBTB11, ZBTB14, ZBTB16, ZBTB17, ZBTB18, ZBTB2, ZBTB20, ZBTB21, ZBTB24, ZBTB25, ZBTB26, ZBTB3, ZBTB32, ZBTB33, ZBTB34, ZBTB35, ZBTB37, ZBTB39, ZBTB4, ZBTB40, ZBTB41, ZBTB43, ZBTB44, ZBTB45, ZBTB46, ZBTB47, ZBTB48, ZBTB49, ZBTB5, ZBTB6, ZBTB7A, ZBTB7B, ZBTB7C, ZBTB8A, ZC2HC1A, ZC2HC1B, ZC3HC1, ZFAND2B, ZFAND3, ZFAND4, ZFAND5, ZFAND6, ZFPL1, ZMIZ1, ZMIZ2, ZMYND8, ZNF395, ZNF598, ZNFX1, ZNHIT2, ZNRF1, ZNRF2, ZNRF3, ZNRF4, ZRANB1, ZRANB2, ZRANB3, ZSWIM2, ZSWIM9, ZYX, ZZEF1
Column: supp_RA120.013780_160008_1_supp_518705_q9c3s6.xlsx-Supplementary_Table_1-siRNA_gene_name
Caption: Supporting Information

Genes (21): FBXW2, LONRF2, OTUB1, RNF169, RNF8, SAE1, SPRTN, STAMBP, TCF20, TSG101, UBA2, UBE2I, UBE2Z, UBQLN4, USP1, USP19, USP34, XRCC4, ZBTB32, ZBTB33, ZBTB48
Column: supp_RA120.013780_160008_1_supp_518706_q9cqs7.xlsx-Supplementary_Table_2-siRNA_gene_name
Caption: Supporting Information

Paper: PMC7307195
